Paper: PMC4029569
Source: Rummagene, which extracts columns of genes from supplementary tables. Genes are given as human symbols even where the study used another organism, and not in the table's order.

Column: 1752-0509-7-S5-S2-S4.xlsx-Normal_-_Cirrhosis_links-Table_A_Differentially_co-expressed_PPIs_included_in_the_Normal_-_Cirrhosis_subnetwork
Caption: Additional file 1, and full subnetworks can be reviewed in Additional files 3 and **4**  Additional file 4Edge statistics of transition-wise differential co-expression protein subnetworks. This file includes the statistics associated with all edges of the transition-wise differential co-expression subnetworks  Click here for file
Genes (449): ACTN4 ADAM12 ADRB2 AHCYL1 AKAP13 ANXA13 APBA1 APC APTX ARCN1 ARHGEF1 ARL4D ARRB1 ARRB2 ATRIP AXIN1 AZGP1 BAD BAG2 BAZ2A BCL11B BCL2 BCR BDKRB1 BIRC5 BIRC6 BLK BOP1 BRAF BRCA1 BRD7 BTF3 BTG1 C1orf216 CACNA1F CADPS2 CALM1 CALR CAPZA1 CARD10 CASP8 CAV2 CBFA2T2 CBLL1 CBY1 CCAR1 CCAR2 CCDC85B CCNH CCT8 CD28 CD2BP2 CD7 CD81 CDC25A CDC25C CDC27 CDC45 CDC6 CDK20 CDK3 CDKN2A CDKN2C CEACAM1 CEBPG CEP43 CHAF1A CHAF1B CHD3 CHL1 CHMP2A CIRBP CKS2 CNTFR COL1A1 COPS5 CPSF2 CRTC2 CSDE1 CSF1R CSK CSNK2A2 CTBP2 CTF1 CTNNA1 CXCR2 CYLD CYTH2 DAB1 DAPK1 DCP1A DDX21 DDX3X DFFA DHX15 DMRTB1 DNAJA3 DOCK1 DPM1 DTX1 DVL1 DYNC1H1 E2F1 ECHS1 EDA2R EEA1 EEF1D EFEMP2 EGFR EGLN2 EIF3E EIF3I EIF3L EIF4A1 ELOB ELOC ENOX1 EP300 EPAS1 EPHA1 ERBB2 ESR1 ESYT2 FAM110A FASLG FASTKD4 FBLN5 FCGR2A FCGR2C FGFR2 FH FIBP FLI1 FOSL1 FOXF2 FSHR FUS FYN GAB1 GABARAPL2 GANAB GART GFI1B GP6 GPR25 GPR45 GRIA1 GRK4 GRM4 GSTZ1 GTF2A1L GTF2E1 GTF2E2 GTF2F2 GTF3A GULP1 H2AC11 H2AX HDAC10 HDAC5 HGF HGS HIPK2 HIRIP3 HMGA2 HNRNPAB HNRNPF HOXA10 HOXB4 HOXC10 HOXC9 HSP90AA1 HSPA8 HSPB1 HUWE1 IFNAR2 IGF1R IGF2BP2 IKBKG IRF2 IRF5 IRS2 ISL1 ITCH ITGA5 ITGB1 ITGB3 JAG2 KCNJ1 KCNK9 KDM2A KDR KIF1C KIF5C KIR3DS1 KLF5 KRT34 KRT36 KRT38 KRTCAP2 L1CAM LBR LGALS2 LGALS3BP LIPE LMNA LMO4 MAFG MAGEB2 MAGEH1 MAP2K5 MAP3K1 MAP3K3 MAP3K8 MAP4K5 MATR3 MBD3 MCM3 MCRIP2 MCTS1 MEPCE MET MGMT MLF1 MSH3 MT2A MTA1 MZT2B NCKAP5L NDUFA9 NEDD4 NFAM1 NFKB1 NFKBIA NFKBIE NFX1 NMI NOLC1 NQO2 NRBP1 NRIP1 NSF NTSR1 NUCLEOLIN NUDT9 NUP153 NUP58 OPRD1 P2RX7 PACSIN3 PANK2 PARD6A PDCD6IP PDCL PDGFRA PDGFRB PDLIM5 PEX19 PHF10 PIK3AP1 PIK3C2B PIK3R2 PKP2 PLAU PLCB1 PLCG2 PLK1 PML PMS1 POLR1H POLR2A POM121 PPA1 PPARD PPBP PPFIA3 PPM1A PPM1B PPM1L PPP1CB PPP1CC PPP1R12A PPP1R1B PPP1R3D PPP2R1B PPP2R5A PRDM2 PRKCD PRKCSH PRMT1 PRMT2 PRNP PRPF19 PSKH1 PSMC6 PSMD1 PSMD10 PSME4 PTHLH PTPN11 PTPN22 PTPN4 PTPRB PTPRC PTPRG PTTG1 RAB2A RAB5B RANGAP1 RAP1A RAP1GAP RAPGEF1 RAPGEF2 RARA RASGRF2 RBM39 RCN2 RCOR2 RECQL4 RELB RFWD3 RIT1 RNF139 RNF150 RNF20 RNF8 RNPS1 RORB RPLP2 RPS14 RPS19 RPS2 RPS25 RPS28 RRAD RTN4 RUVBL1 SAP30BP SAT2 SCNN1B SET SETDB1 SF3A1 SFXN1 SH3BP4 SIK3 SIRT2 SIT1 SKIL SLC1A5 SLC25A11 SLC27A2 SLC34A1 SLC6A4 SLIT1 SMURF2 SNAP29 SNAPC1 SNX1 SNX17 SOS1 SP140 SP3 SPOP SPRY2 SPTBN1 SPTBN2 SRC SRCAP SRGAP2 SRRM2 SRY SSB STAT1 STRN STXBP5 SUMO2 SUPT6H SYK TAB3 TAC3 TCF3 TEC TELO2 TFAM TFB1M TFG TGFBR1 TH TJP1 TJP2 TKT TLE1 TLE5 TLR3 TLX1 TMEM102 TNFAIP3 TNFRSF1A TNS2 TOB1 TOMM34 TOR1AIP2 TP53AIP1 TPI1 TPR TPT1 TRA2A TRA2B TRADD TRHR TRIM39 TRMT61B TSC1 TSC22D1 TSNAX TSPYL2 TTI1 TUBA1A TUBA3C TUBB TULP4 TXLNA TXLNB TXN TYK2 UBE2D3 UBL4A UGGT1 UNC5C USP53 USP8 USP9X VCP VPS35 VPS72 WBP11 WDR26 WWP1 XPA XPO1 XRCC1 YAP1 YWHAG YY1 ZC3H15 ZNF106 ZNF638 ZNF76

Column: 1752-0509-7-S5-S2-S4.xlsx-Normal_-_Cirrhosis_links-Unnamed_1
Genes (214): ABCD2 ABL1 ACTA1 ACTB ACTG1 ACTN4 ADAM12 APC AR ARHGEF12 ARRB1 ARRB2 ASF1B ATG5 ATN1 BCL2 BCL2L1 BEGAIN BRCA1 BRD7 CALM1 CALR CANX CASP8 CCDC85B CCNH CCT8 CDC27 CDC42 CDC6 CDH1 CDK1 CDKN1A CDKN2A CHAF1A CHD3 CHEK1 CIAO1 COPS5 CREBBP CRK CRKL CSNK2A1 CSNK2A2 CUL3 CUL4A CXCR1 CXCR2 DAPK1 DAPK3 DDB1 DHX9 E2F1 EEF1D EEF1G EFNA1 EGFR EIF6 EP300 EPB41 ERBB2 ESR1 FASLG FOSL1 FYN GABARAP GABARAPL2 GANAB GFI1B GNAQ GRB2 GRK2 GTF2E1 GTF2F2 GTF3A HAX1 HCK HDAC1 HDAC3 HDAC4 HDAC8 HGS HLA-B HNRNPF HSP90AA1 HSPA8 HSPB1 IKBKE IKBKG IL16 IRS2 ITGA5 ITGB1 ITGB3 ITGB7 JAK1 KDR LCK LRP2 LYN MAGED1 MAP3K1 MAP3K3 MAP3K7 MAP3K8 MAPK3 MCC MCM6 MDM2 MEIS1 MEPCE MSH2 NCK1 NCOR1 NEDD4 NF2 NFKB1 NHERF1 NMI NRIP1 NUCLEOLIN NUP153 PAK2 PAN2 PANK2 PCBD1 PDGFRB PEF1 PELO PEX19 PFDN1 PHB1 PIK3R1 PIK3R3 PLXNB1 PML PMS1 POLR2A POLR2C PPP1CB PPP1CC PPP2R1B PRKACA PRKCD PRKCE PRKCI PRKDC PRMT1 PRNP PRPF8 PSMC3 PSMC6 PTCH1 PTN PTPN1 PTPRC RAB5B RAF1 RAP1A RAPGEF2 RELB RIMS2 RNPS1 RTN4 RUVBL1 RXRB SET SIRT2 SLC2A4 SMAD2 SMAD3 SMURF2 SNAP29 SNAPC3 SORBS3 SP1 SP100 SPTBN2 SQSTM1 SRC SRRM1 SRRM2 ST14 STAT1 STK4 STX1A SUMO2 SYK TBP TFAM TGFBR1 TLE1 TNFRSF14 TNFRSF1A TNFRSF1B TRADD TRAF2 TRIM39 TSC1 TSC22D1 TSPYL2 TUBA1A UBE2D3 UBE2N UNC119 USP8 USP9X VHL XPO1 YBX1 YWHAB YWHAG YWHAZ YY1

Column: 1752-0509-7-S5-S2-S2.xlsx-seed_DCLs-Table_S1_Top_65_differentially_coexpressed_links_Protein_interaction_pairs_used_as_seeds_for_retrieving_transition-wise_PIN_subnetworks
Caption: seeds in the subnetwork searches (see Materials and methods). These top 65 DCPs involved 1**2**  Additional file 2Seeds for subnetwork searches. This file documents the seed DCPs used for the four HCC-transition subnetwork searches  Click here for file
Genes (64): ADCYAP1R1 CHAF1B CIAO1 CSNK2A2 CTNNA1 EIF6 EMILIN3 GRB2 HERC5 HLA-B HSPA5 INHBA IQGAP1 ITCH MEPCE MYD88 NEDD4 OSGEP PAK2 PIK3C2B PIK3R1 PLA2G4A PLAAT4 PLXNA2 PMS1 POMC PPFIA3 PPP1CC PRKACB PSME4 PTCH1 PTGS1 PTHLH RBL1 REN RXRA RXRB S100A4 SCARF1 SH3BP4 SIRT2 SIT1 SMARCA5 SNRPE SNX6 SORBS3 SRC TLE1 TNFSF13 TRAF3IP3 TRPC7 TSC22D1 TSHR UBAC1 UFD1 USHBP1 USP20 USP9X VHL WEE1 WWOX XPA YWHAG ZNF224

Column: 1752-0509-7-S5-S2-S2.xlsx-seed_DCLs-Unnamed_1
Genes (61): ACVR1 ACVR2B ADCYAP1 APC ARF6 ARRB1 ASF1B CALM1 CALR CCT8 CDC45 CDKN2A CHL1 CTSB CUL3 CXXC1 DDX20 DMRTB1 DNAJA1 DNAJA4 E2F4 ECHS1 EIF3I EP300 ERCC2 EVPL FCHSD2 FIP1L1 FNBP4 GRB2 HBEGF HIPK2 HMOX1 HRAS IGF1R IKBKB IRAK3 KDM2A LCK MAPK14 MC3R MCTS1 MED7 MSH2 NDC80 NEURL4 NUCB1 PDCD6IP PIK3R1 PITX2 PPARD PRPF19 PSMC6 SFN SIN3A TNFRSF13B TRAF3 TRIM28 TRPC3 TSC22D1 TSHB

Column: 1752-0509-7-S5-S2-S2.xlsx-seed_DCLs-Unnamed_3
Genes (64): ADCYAP1R1 ANAPC7 ATP6V1E1 CDC6 CFAP52 COIL CTNNA1 DNMT3L DOK5 EIF3H EIF6 ENO2 F10 FIBP GFI1B GRIP2 GTF2A1L H3-3A HLA-B HNRNPF ICAM2 IFI16 IRF2 ITGB1 KDM5C KLF5 KPNB1 LTBP1 MED9 MGMT MLNR MYB NEDD4 NOTCH1 NUCLEOLIN PARD6A PGAM5 PHLDA3 POLR1H POLR3G PTBP2 RAPGEF1 RXRA SBK1 SETDB1 SH3BP4 SLC25A12 SMAD2 SMAD3 SMURF2 SNAP29 SNRPE SNW1 SNX5 SOCS6 STAT1 TSPYL2 TXN2 UBQLN4 UFD1 UHRF1 USP11 WASF1 YWHAQ

Column: 1752-0509-7-S5-S2-S2.xlsx-seed_DCLs-Unnamed_4
Genes (63): ABL1 ACVR1 ADCYAP1 AIRE ANAPC5 ANXA13 APC APOH ARF6 ATP6V0E1 ATRIP BMERB1 BNIP3L BRCA1 BRD7 CALCOCO2 CASP8 CBX8 CCT4 CD209 CDC42 CEP76 CRKL CSNK2A1 CSNK2A2 DDX20 DNAJA4 DNMT3B DNMT3L EIF3B EIF3I EIF3L EIF6 EPHA1 EVPL FANCA FBN2 FCHSD1 FLI1 FURIN GFI1B GHRL GIT1 GTF2F2 H2BC3 HDAC1 HMOX1 HSPA1A ID2 IL12A INSR KMT2A LUC7L2 MED28 MLH1 NR0B1 NSF PCGF2 PDXDC1 PHLDA3 PNMA1 POLR3D PRKCD

Column: 1752-0509-7-S5-S2-S2.xlsx-seed_DCLs-Unnamed_6
Genes (58): BRCA1 BUB1B CASP8 CDK3 GLRX GNA15 GPR37 GRB2 HDAC1 HNF1A HSPA1A HTR2C HUS1 ID3 IKBKE IL4R INO80 INPPL1 KCND2 KCNH1 MAPK1 MCL1 MED26 MED7 MLH1 NR0B2 NR3C1 PA2G4 PAEP PIAS1 PPP4C PRKAR2A PRNP PROS1 PTPN1 PTPRF PTPRK RAB25 RAP1A RBBP4 RBM39 RNF20 SPINK1 SS18L1 STAT1 STOML2 TICAM1 TRIM27 TRIM28 UBE2D4 UNC119 USP20 VCL VTI1B WIZ YWHAG YWHAZ ZC3H15

Column: 1752-0509-7-S5-S2-S2.xlsx-seed_DCLs-Unnamed_7
Genes (61): A2M ACTR5 AIFM3 AKAP1 AP3B1 ARL4D ARNT ARRB2 ATP5F1B ATP7B BANF1 BCAR1 BCL3 BIRC2 CASP8 CBL CBLL1 CBX5 CCKBR CCNA1 CCNA2 CCT3 CD22 CDK8 CEBPA CEP55 CHRM2 CLTC COPS5 CSK CTRC CYLD DNAJA1 DNMT3L DOK2 DYRK1B EHMT2 ELF5 ESR1 F8 FLNC GPT2 HDAC1 HDAC3 IFNAR2 IKBKE IRF7 IRS2 KCNC1 MAPK10 MED10 MED31 NSF NUCLEOLIN PIAS2 PLEKHA7 PRKCD RAF1 RNF7 RPLP2 SUPT6H

Column: 1752-0509-7-S5-S2-S2.xlsx-seed_DCLs-Unnamed_9
Genes (61): CCL27 CHAF1B COP1 DAB2 DNM1 DYNLL2 EGFR ELP1 EMC2 EPHA6 FBXW7 FTSJ1 FYN GTF3A HIVEP1 HMGA1 HSPA8 IL23R INHBA KCNJ9 LSM6 LSP1 LYAR MED8 MLH1 NMI PACSIN1 PDIA3 POLR2A POLR3A POLR3F PPA1 PRKAR2A PRKDC PSEN1 PYGB RADIL RELB RGS20 RPL24 RXRA SGK1 SGO1 SMC3 TFAP2A TIAM1 TRIM29 TUBA1B UBB UBE2S UBE2T UBQLN4 UNC119 USF1 USP20 WASL WDR97 WNK1 YBX1 YWHAG YWHAQ

Column: 1752-0509-7-S5-S2-S2.xlsx-seed_DCLs-Unnamed_10
Genes (63): ACVR2B ADRB2 AIMP1 AKAP8 APLP1 APOL2 ARNT ASF1B BMPR2 BRAF BRCA1 BRF1 BRIP1 CCNH CDKN2B CEACAM1 CEBPB CLIC3 DTX2 DYNC1I1 E2F3 EEF1G EFNA4 EGLN2 EMC8 EMG1 EPB41L1 FAM110A FAU FBXW7 FYN GCH1 GPT2 GRB2 HSPA2 HSPB1 HSPB3 IKBKG IL12RB1 ITGA3 JTB LSM4 MAGEB2 MAGI1 MGRN1 MLH1 MXRA8 NFKB2 NPR1 NUDT21 PARP1 PKP2 PLEKHA7 PMVK PPP2R5C PRKCA PSMC3IP PXN RFLNA RPGR RPS27A RPS3A SLC6A4
